Paper: PMC10136231
Gene lists read by software from the paper's tables and supplementary files (Rummagene). Names were converted to human gene symbols, whatever the organism studied; row order is not kept.

Column: biomolecules-13-00591.nxml--Bentham_et_al
Caption: exhibited eQTL effects in one or more subsets and were thus defined as eGenes (**Table 1**)  List of eGenes for SLE-GWAS SNP2021 [13]JapanesePTPRCLBHARHGAP31PAQR3TCF7PTGER4GPX3IRF5NCF1BLKSLC15A4APOLD1ELF1AHNAK2RASGRP1IRF8CDH1KAT8LRRC25UBE2L3
Genes (14): LYST, FCGR2B, ABHD6, TYK2, IFIH1, IRF7, ITGAM, SOCS1, FCGR2A, PXK, BLTP3A, BANK1, CSK, WDFY4

Column: biomolecules-13-00591.nxml--Ota_et_al
Genes (17): LBH, CDH1, PAQR3, ELF1, IRF8, KAT8, PTGER4, RASGRP1, ARHGAP31, PTPRC, GPX3, TCF7, APOLD1, NCF1, LRRC25, SLC15A4, AHNAK2
